Paper: PMC2651802 (part 2 of 2)
Source: Rummagene, which extracts columns of genes from supplementary tables. Genes are given as human symbols even where the study used another organism, and not in the table's order.

Column: gkn1008_nar-01723-s-2008-File011.xls-TypeI--Gene_name
Caption: [Supplementary Data]
Genes (402): AAAS ABCA4 ABCB1 ABCB11 ABCC2 ABCC3 ABCG8 ABL1 ACADM ACE ACIN1 ACVR2A ADRB1 AGA AGPAT5 AHI1 ALG6 ANLN APC APOA1 APOB APOL5 AQP2 AR ARFGAP3 ARFGEF3 ARHGAP22 ARHGAP29 ARL4D ARSB ARX ASCC3 ATG9A ATM ATP2A2 ATP7B AVPR2 B4GALT5 BARD1 BCHE BCKDHA BCL11B BCS1L BEST1 BLM BMPR2 BPIFB1 BRCA1 BRCA2 BTK C1R C4orf33 CBLL2 CCDC117 CCHCR1 CCND3 CD101 CDC25A CDH1 CDH23 CDSN CELSR1 CFAP97 CFH CFTR CHEK2 CHST6 CIC CLEC1B CLEC3B CLNK CLSTN2 CNPPD1 CNST CNTN5 COX4I1 CRB2 CRTC3 CTNNB1 CTSA CUBN CYP17A1 CYP21A2 CYP2C9 CYP3A4 DACT1 DDI1 DEAF1 DHCR7 DHX38 DLX5 DNAH11 DNAJC10 DNTTIP2 DPAGT1 DTWD1 DUOXA1 DUSP29 EDNRB EFCAB3 EGF EIF2B4 ELAC2 EMD ENTPD6 EP300 ERCC8 ERMARD ERV3-1 EVC F8 F9 FAAP24 FAM131C FANCE FANCG FAS FBLN5 FCRL5 FCRL6 FGD1 FGFR1 FGFR2 FGFR3 FGL1 FLT4 FNBP4 FNDC1 FOXA1 FOXE3 FOXQ1 FRMD7 FSHR FUT1 G6PD GAB1 GALC GALNS GBA1 GBGT1 GCDH GLA GLB1 GPNMB GRINA GRM6 GTF2H1 GTSE1 HCN4 HEXA HHLA2 HNF1A HNF4A HOOK1 HOXC13 HOXD13 HPRT1 HRC HSD11B2 HSD3B2 HSPB1 ICE1 IDS IDUA IL10RA IL4R INPP4B INPP5J INSR IQCN IRAK2 IRS1 ITGA8 ITGB3 KALRN KBTBD2 KCNE1 KCNJ1 KIF2B KLRG2 KMT2A KRT36 KRT5 KRT82 KRT84 KRTAP20-1 L1CAM LAMA2 LBX2 LDLR LEFTY2 LGALS8 LILRB1 LMNA LMTK1 LPL LRAT LRIT1 LRMDA LRRFIP1 LYSMD2 MAML1 MAN2B2 MAP3K6 MAPT MARCHF10 MBD5 MCC MCCC1 MECP2 MEFV METTL21A MISP MLH1 MMAA MMP2 MMUT MROH7 MRPL44 MSH6 MT-ND1 MT-ND3 MT-ND5 MT-ND6 MTHFSD MTMR4 MUC20 MUTYH MYH15 MYH7 MYOC MYOF NAA25 NBPF14 NCOA1 NCOA7 NDP NF1 NFE2L2 NKX2-5 NMI NOTCH4 NPSR1 NR3C2 NRIP1 NUF2 NUGGC NXNL2 OAZ1 OCA2 ODF1 OPA1 OR10AD1 OR14I1 OR2F2 OR4C16 OR4C46 OR51I2 OR5M11 OR8B4 ORC1 OTC OTOG OTULIN OVCH1 PADI4 PAH PARP16 PARP8 PER1 PHKA2 PICALM PIGA PIK3CA PKHD1 PLA2G3 PNN POLA2 POLE3 POLH POLN POLR3K POMGNT1 POU2F1 PPARGC1A PPEF2 PPP4R2 PRAMEF1 PRDM15 PRDX3 PRKAA2 PRKN PROC PRPH2 PRR18 PSME1 PTCD3 PTPN11 PTPRC QSER1 RAD51B RAF1 RAG1 RARG RB1 RCOR2 RDH5 RESF1 RET RFX6 ROR2 RP1L1 RPGR RPGRIP1 RPS6KA3 RREB1 RS1 RTL8C RUNX2 RXRA SACK1B SCN10A SCRN2 SEMA4B SENP6 SERPINA10 SERPINC1 SETX SGCD SGSH SI SIGLEC9 SLC26A4 SLC28A2 SLC2A10 SLC3A1 SLCO2B1 SLIT2 SLITRK2 SNTG2 SOAT2 SP100 SPAST SPATA31H1 SPTA1 SPTB SQSTM1 SRPX SRRM2 SRRM4 SSTR3 ST13 STON2 SYT16 TACR1 TAF1C TANC1 TBX19 TBX6 TCF20 TF TFE3 TGIF1 TIRAP TMEM92 TMPRSS15 TNFRSF10A TNFRSF10D TNFRSF17 TNFSF14 TP53 TRMT2A TRMT5 TSBP1 TSC1 TSC2 TTLL4 TYR TYW5 UCP2 UGT1A9 UPF3B USE1 VEPH1 VHL VPREB1 VPS37C WDFY4 WDR12 WDR53 WDR55 WRN WWC3 XIRP2 ZDHHC14 ZFHX3 ZFP91 ZGPAT ZNF136 ZNF615 ZNF81 ZSCAN32

Column: gkn1008_nar-01723-s-2008-File011.xls-TypeI-Gene_name
Caption: [Supplementary Data]
Genes (479): ABCA1 ABCA4 ABCA9 ABCC8 ABCD1 ACE ACSL3 ACSM3 ACTA1 ACTC1 ACVRL1 ADAM33 ADARB2 ADCY8 ADIPOQ AGAP2 AGRP AHCTF1 AHR AKAP13 ALDH8A1 ALOX12 ALPL AMH ANO1 ANXA3 APBA3 APC2 API5 APOB APOBEC4 APOE AQP2 AR ARHGAP12 ARHGAP21 ARRDC4 ARSA ASB2 ASPA ASS1 ATL2 ATP10A ATP1A3 ATRX AUTS2 AVL9 AVPR2 AXIN1 B4GALNT3 B4GALT5 BARD1 BCL2 BCORL1 BRCA1 BRCA2 BRIP1 BTK BUB1 C1orf116 C5 CA4 CACNA1A CACNG1 CASR CAST CBS CCL11 CCPG1 CCSER2 CD36 CDH13 CDK11A CDKN2A CENPU CEP68 CEP85L CFAP57 CFB CFI CFL2 CFP CFTR CGNL1 CHAT CHGA CIITA CLCN1 CLEC3B CNTF CNTN5 CNTN6 COL1A1 COL1A2 COL2A1 COL3A1 COL4A3 COL4A4 COL4A5 COL7A1 COMP COMT CPS1 CPT2 CRB1 CSN3 CTSG CUEDC1 CWF19L2 CXCR5 CYP21A2 CYP27B1 CYP2C8 CYP4F3 CYP7A1 DDX27 DDX3X DHCR7 DIPK1B DISP3 DNASE1L3 DOK7 DOP1B DUSP1 DUSP23 DYSF EDN3 EFNB1 EGF ELK1 ELP5 EPOR EPS8L3 ERCC2 ESF1 ESR1 EXT1 EXT2 EYA4 F2 F5 F8 F9 FAM110B FANCG FANCI FAS FBN1 FECH FGA FGFR1 FGG FH FLNB FMO2 FSHR GABBR1 GALNS GALNT11 GALT GAS2L3 GBA1 GCDH GEN1 GFAP GGCX GJB1 GJB2 GJB3 GLA GLB1 GLUD1 GNAS GOLGA4 GPR87 GPX6 GRHL1 GSN GSTA2 GUCY2D GYS1 HBB HBG2 HDX HELZ2 HEXA HEXB HGD HLA-DQA1 HMBS HPRT1 HRG HSPA2 HSPB2 HTR2C HTRA2 IDS IER5 IFT54 IGF2R IL17RE IL1A ING1 INSIG1 INSR IRS2 ISX ITGAX ITGB4 ITIH4 ITM2A ITM2C JAG1 JAK3 KANSL2 KAT2B KCNA7 KCNC4 KCNH2 KCNIP3 KCNJ11 KCNK18 KCNQ1 KCNS3 KIAA1614 KIF16B KIF20B KIF21A KLK10 KRIT1 KRT1 KRT10 KRT12 KRT5 KRT76 KRT9 KRTAP10-11 L2HGDH LAMA5 LAMB1 LAMB3 LDLR LHB LHCGR LIG1 LINS1 LIPG LMNA LMTK1 LMX1B LPL LRG1 LRIG1 LRRK2 LYZL6 MADD MAMDC4 MAP3K6 MBIP MC4R MEFV MET MIGA2 MKI67 MLH3 MMACHC MMP11 MPO MPZ MRPL22 MT-ATP8 MT-ND5 MTCL1 MTERF1 MTG2 MTM1 MTRR MYF6 MYH7 MYO7A MYORG MYRFL NCAPG NCOA1 NEFL NEIL3 NEU1 NGEF NHSL3 NID1 NKX2-1 NKX2-5 NLRP7 NOBOX NOD2 NOG NQO1 NR3C2 NRTN NSD1 NTRK1 NUDCD1 NYX OR1N1 OR2M2 OR6C3 ORC1 PAGE3 PAH PARK7 PARP2 PAX6 PCDHGB6 PCNX4 PCSK9 PDHB PGBD1 PGR PHEX PHYH PIK3R2 PINK1 PITPNM3 PITRM1 PKD1 PKHD1 PLA2G3 PLAG1 PLD1 PLEKHH1 PMM2 PNKP POF1B POGLUT1 POLE PPARGC1A PPP1R26 PPP1R3A PPP2R1B PRAP1 PRKDC PROC PRODH PSEN1 PSORS1C1 PSPH PSTPIP1 PTCH1 PTCH2 PTGER1 PTGER3 PTPN11 PTPRT QSOX1 R3HCC1 RAB33A RAD51D RAPH1 RARG RBPJ RECQL4 RET REV3L RFT1 RFX5 RGS9BP RHCE RHO RNF6 ROS1 RP1 RP2 RPF2 RPS6KA1 RPS6KA3 RTP1 RUSC2 RYR2 SACK1A SBDS SCN4A SCN5A SCNN1B SCNN1G SDAD1 SDCBP SELE SELENON SELENOP SERPINA7 SERPINB13 SERPINC1 SERPINF1 SH3TC1 SHD SLC22A12 SLC22A8 SLC24A3 SLC28A1 SLC37A2 SLC4A1 SLC4A11 SLC5A2 SLC6A3 SLC7A7 SLC9C2 SMARCAL1 SMARCD3 SMCR8 SMPD1 SNED1 SOCS3 SOD1 SOS1 SOX3 SP110 SPRY2 SPTA1 SPTAN1 SRY STON1 STRA6 SUFU SUOX SYNE2 TACC2 TAF6 TBX22 TCN1 TEX55 TFG TGFBR2 THBD TLN2 TLR4 TMEM17 TMPRSS5 TNFRSF1A TNFRSF1B TNNI3 TNR TNS3 TP53 TPO TPSAB1 TRAF3IP3 TRIM36 TRPV6 TSC1 TSC2 TSHR TSPOAP1 TTLL4 TTYH2 TUBGCP6 TXNDC2 TYR UBQLNL UBR2 UMOD UQCC1 UROD USP9Y VHL WDR76 WHRN WRN XDH ZBTB32 ZC3H3 ZDHHC4 ZFP36 ZFP57 ZFR2 ZKSCAN3 ZNF287 ZNF45 ZNF530 ZNF77

Column: gkn1008_nar-01723-s-2008-File011.xls-TypeII--Gene_name
Caption: [Supplementary Data]
Genes (187): ABCC6 ACADS AICDA ALAS2 ALDH3A2 ALPL APOA4 APOB AR ARHGAP22 ARSA ART1 ARVCF ATP7B BARD1 BRAF BRCA1 C4A CALCOCO2 CAPN3 CD33 CDC14A CDH23 CDSN CEACAM5 CHEK2 CHFR CHST8 CLSTN2 CNPPD1 COL17A1 COL4A3 CPT2 DCHS1 DLST DNMT3B DOCK4 DOCK8 DOK7 DZIP1 EEF2KMT EFCAB5 ELAPOR1 ENPEP EPHB1 EPM2A EPX ERCC4 ERCC5 EYA1 F5 F8 FAH FAM114A1 FAM170B FANCD2 FANCE FBN3 FLNB GAL3ST4 GAN GBE1 GCC1 GHR GLA GLB1 GNAS GNRHR GPD2 GTF2H1 HBD HTR5A IGF1R IL2RG IL3 ITGAL ITGB3 ITGB4 JAG1 KANSL1 KBTBD2 KCNH2 KCNQ1 KLK11 KRT5 L1CAM L1TD1 LAMA5 LAMB3 LCAT LDLR LIG1 LILRA6 LMNA LRRK2 MARK1 MEFV MMP19 MMP9 MMUT MSX2 MTM1 MYH2 MYO7A NCOA1 NEIL2 NLRP3 NLRP8 NMRK2 NOTCH3 NPHP4 OR51F1 OR5D13 OTC PADI4 PAH PARVB PASD1 PIK3R1 PIK3R5 PKHD1 PKP1 PLAUR POLK POMGNT1 PRG4 PROKR2 PRSS1 PTS RAD51D RAX2 RECQL4 REN RET REV1 RHO RPGR RS1 RXRA RYR1 SARDH SCG2 SCNN1B SDR16C5 SEMA6A SERPINC1 SGCA SH3RF2 SIGLEC5 SLC29A3 SLC4A1 SLC7A9 SMPD1 SORBS1 SPACA7 SPAST SPEF2 SPTY2D1 SRRM4 STYK1 TBC1D21 TBC1D8 TBCC TBX22 TBX6 TG TGM1 TIGD6 TLR10 TMPRSS9 TP53 TSC2 TSEN15 TTC21A TTR TYK2 UGT1A1 UNC5CL USE1 WDR72 WWC1 WWOX XIRP1 ZNF582 ZNF596 ZNF77 ZRANB2

Column: gkn1008_nar-01723-s-2008-File011.xls-TypeII-Gene_name
Caption: [Supplementary Data]
Genes (175): ABCC6 ACKR5 ACVRL1 AICDA API5 AR ATAD5 ATP2B1 ATP6V1B1 ATP7A AVPR2 B3GNT3 BBS7 BRAF BRCA1 BRCA2 BTK CACNA1C CAPN6 CC2D1A CD40LG CDHR1 CENPF CEP128 CEP164 CETP CFH CFTR CLCN5 CNGA3 COL10A1 COL2A1 COL4A3 CPAMD8 CPOX CREBBP CTDSPL CTNS CYBB CYP21A2 CYP27B1 DKC1 DNAJC30 DNASE1 DRD1 DYSF E2F4 EBP EGF ENAM ERCC2 ERCC5 ERCC6 EXO1 F7 F8 FBN1 FGD6 FMN1 FOXM1 FXN GAA GATA3 GBA1 GGCX GJB1 GJB2 GLA GNAS GPR143 HBB HBD HGD HJV HLA-DRB1 HSD3B2 HTR3B IL13RA2 IL24 IRS1 KBTBD8 KCNQ1 KLHDC9 KLHL8 KRT39 L1CAM LDLR LNPEP LRRFIP1 LRRK2 MAMLD1 MAN2B1 MC2R MCM7 MEFV MICALL2 MSH2 MVK MYBPC3 MYCBPAP NAGLU NEIL2 NF1 NIPA1 NLRX1 NOG NPBWR2 NR3C2 NSD1 NUF2 NUTM1 OCA2 OFD1 OR52J3 PAX6 PDZRN4 PENK PGK1 PI4K2B PIDD1 PKLR PLA2R1 PMP22 PNPLA6 POLG POMGNT1 PORCN PRIMPOL PROC PSORS1C1 PYGM QDPR RB1 REV1 RHBG RHO RNF39 SALL4 SATL1 SCN1A SDHB SEC31B SELP SLC26A3 SLC26A4 SLC37A4 SLC39A4 SOD1 SUMF1 SYNM TARBP1 TDP1 TEP1 TFAP2B TGOLN2 TLE5 TLR10 TLR5 TNNT2 TP53 TSC2 TTC6 TTLL2 TTN TWNK TYR VHL WFS1 WHRN ZNF235 ZNF414 ZNF468 ZNF488 ZNF613 ZNF85

Column: gkn1008_nar-01723-s-2008-File011.xls-TypeIII-Gene_name
Caption: [Supplementary Data]
Genes (191): ABCA4 ABCB5 ABCD1 ABO ACACA ACADVL AKAP13 ANGPTL4 ANKRD26 APC APOA1 APOB APOE AR ART1 ATL1 AVPR2 BAIAP2L1 BRCA1 BRCA2 BUD13 C3orf52 C6orf47 CALCA CASP9 CCPG1 CDK13 CFH CFTR CHEK2 CHFR CHST12 COCH COL17A1 COL9A2 CPOX CSF1 CSMD2 CSMD3 CTNNB1 CTU2 DCX DEF6 DES DISC1 DMBT1 DMGDH DMP1 DNMT3B DOK7 DPPA3 ECH1 EDA EEF2K ENAM ENG EPOR EVL EXO1 F12 F2 F5 F7 F8 FAM114A1 FAM135A FANCA FBXL16 FCER2 FGB FOSB FOXQ1 GAA GALT GBA1 GBE1 GGA2 GJA1 GLA GNAS GRM8 GSC2 GTSE1 HADHB HCN4 HMBS HNF1A HTR3A IGF2R KCNH2 KRT12 KRT5 KRT73 KRTAP10-2 KRTAP10-4 LDB1 LDLR LIG3 LY86 LYLDT1 LZTS1 MBD5 MECP2 MFN2 MKI67 MMS19 MNX1 MRC2 MSX1 MTM1 NF1 NODAL NOTCH3 NPC1 NR2E3 NTAQ1 OBSCN OCA2 ODAPH OGG1 OR10A4 OR10C1 OR52E4 OTC OTOG OTOP3 OTX2 OVCH2 PAFAH1B1 PAH PAX6 PHEX PHF21A PKD1 PKMYT1 PLA2G4A PLG POLG POR PPIP5K2 PRAP1 PROC PTCD3 PTPN1 PTPRN2 PXDC1 RAG1 RB1 RD3 RET REV3L RNF32 ROBO3 RPUSD1 RSPH3 SACK1E SCRN2 SDAD1 SERPINA5 SH3PXD2A SIRPA SLC16A7 SLC66A1 SLF2 SLITRK2 SPINK1 SPPL2C SPTA1 SRRM4 STPG1 SYNM TBCCD1 TDRD10 TGFBI TGIF1 TNFRSF25 TNK2 TTN VPREB1 VPS13B VWA5A VWCE WDR27 WDR91 WFS1 YBX2 ZEB2 ZNF141 ZNF318 ZNF446 ZNHIT2

Column: gkn1008_nar-01723-s-2008-File007.xls-TypeI--Gene_name
Caption: [Supplementary Data]
Genes (10): ABCA4 ACIN1 CIC GRINA HEXA MYOC RAF1 SLC2A10 SSTR3 TRMT2A

Column: gkn1008_nar-01723-s-2008-File007.xls-TypeI-Gene_name
Caption: [Supplementary Data]
Genes (22): CHGA COL1A1 COL2A1 COL3A1 COL4A4 COL4A5 CPS1 F8 FOXL2 GABRA6 HBG2 HDX ITGA2B MRPL22 NRTN PAX6 PMM2 TNFRSF1B TP53 UMOD WRN ZC3H3

Column: gkn1008_nar-01723-s-2008-File007.xls-TypeII--Gene_name
Caption: [Supplementary Data]
Genes (7): C6orf47 COL4A3 DUT LMNA MYOC SCNN1B TRAPPC1

Column: gkn1008_nar-01723-s-2008-File010.xls-TypeI--Gene_name
Caption: [Supplementary Data]
Genes (30): ABCA4 ABCC3 ACIN1 ANLN APOL5 ARFGAP3 BRCA2 CIC CTNNB1 CYP17A1 CYP2C9 DCANP1 DHX38 FGL1 GRINA HEXA METTL21A MYOC PPP4R2 RAF1 RPGR SEMA4B SERPINC1 SLC2A10 SPAST SSTR3 TRMT2A TSC1 ZFP91 ZSCAN32

Column: gkn1008_nar-01723-s-2008-File010.xls-TypeI-Gene_name
Caption: [Supplementary Data]
Genes (60): ABCA9 ADIPOQ AR BTN3A1 CASR CBS CEP85L CFI CFL2 CHGA COL1A1 COL2A1 COL3A1 COL4A4 COL4A5 CPS1 CWF19L2 ESF1 F8 FBN1 FOXL2 GABRA6 HBG2 HDX HLA-DQA1 HTRA2 INSR ITGA2B KCNH2 KCNQ1 KIF16B LDLR LMTK1 MECP2 MRPL22 NEU1 NRTN OR6C3 PAX6 PMM2 PROC PSG3 PTCH2 RAB33A RPF2 SCN4A SCN5A SELENOP SERPINF1 SOD1 SRY SUFU TNFRSF1B TP53 TPSAB1 UMOD WDR76 WRN ZC3H3 ZNF530

Column: gkn1008_nar-01723-s-2008-File010.xls-TypeII--Gene_name
Caption: [Supplementary Data]
Genes (6): COL4A3 F5 OTC PPARG SCNN1B SPAST

Column: gkn1008_nar-01723-s-2008-File010.xls-TypeII-Gene_name
Caption: [Supplementary Data]
Genes (5): DYSF PSORS1C1 SDHB TNNT2 TP53

Column: gkn1008_nar-01723-s-2008-File008.xls-TypeI--Gene_name
Caption: [Supplementary Data]
Genes (73): ABCA4 ACIN1 ACVR2A AHI1 AIRE AR ARFGEF3 ATP2A2 BCL11B BEST1 CALCA CBLL2 CDSN CELSR1 CIC CTNNB1 CUBN CYP3A4 DLX5 EFCAB3 ENTPD6 EVC F8 FAM131C FANCE FANCG FBXO38 FOXA1 FOXE3 FRMD7 GALNS GRINA HCN4 HEXA HRC INPP5J INSR KIF2B KRT82 LBX2 MAPT MISP MROH7 MYOC MYOT PARP16 PHKA2 PLA2G3 POLN PROC RAF1 RDH5 RP1L1 RPGRIP1 RPS6KA3 RREB1 SETX SGSH SLC2A10 SPTB SRRM4 SSTR3 TBX19 TBX6 TNFRSF17 TNFSF14 TP53 TRMT2A VHL VPS13C ZDHHC14 ZGPAT ZNF615

Column: gkn1008_nar-01723-s-2008-File008.xls-TypeI-Gene_name
Caption: [Supplementary Data]
Genes (87): ABCA4 ADARB2 AMH AR ARHGAP12 AXIN1 B4GALNT3 BTK CENPU CFP CFTR CHGA COL1A1 COL1A2 COL2A1 COL3A1 COL4A3 COL4A4 COL4A5 CPS1 CRB1 CTSG DNASE1L3 EPS8L3 F8 F9 FGFR1 GAS2L3 GEN1 GGCX GRHL1 GYS1 HBG2 HDX HEXA IER5 IFT54 IL1A INSR IRS2 ITM2C KAT2B KPRP LAMB3 LIG1 MAP7D2 MBIP MLH3 MRPL22 MYORG NKX2-5 NOBOX NOD2 NRTN PAH PAX6 PCNX4 PGR PLA2G3 PLD1 PMM2 PRODH RAD51D RET RUSC2 SCNN1G SERPINC1 SFTPD SLC24A3 SLC37A2 SLC7A7 SMARCAL1 SOD1 SUOX TACC2 TJP1 TMEM17 TNFRSF1B TNNI3 TP53 TRAF3IP3 TRIM36 TSC1 UMOD WRN ZC3H3 ZFR2

Column: gkn1008_nar-01723-s-2008-File008.xls-TypeII--Gene_name
Caption: [Supplementary Data]
Genes (46): ABCB11 ABCC8 ABCD1 ABO BCL10 C1orf167 COL21A1 COL4A3 DHCR7 DUT EPS8L3 FBN1 FMO2 FUT3 G6PC1 GHR GTSE1 IDUA IKBKG IRAK3 KRT10 KRT12 KRT14 KRT16 KRT17 KRT9 LMNA MICAL2 NUAK1 OPRM1 OTOF PADI4 PKD1 PPP1R12B RASSF4 RAX2 RP1L1 RUNX2 SCNN1B SLC29A3 SLC4A11 TMPRSS4 TRAPPC1 TSC2 TYK2 ZNF77

Column: gkn1008_nar-01723-s-2008-File008.xls-TypeII-Gene_name
Caption: [Supplementary Data]
Genes (25): ABCA1 ATP2B1 CACNA1C FOXL2 GLA HBB HBD HGD HSD3B2 LILRB4 MLH1 MYCBPAP NR3C2 NUTM1 OFD1 PAX6 PORCN QDPR RFX5 SATL1 SEC31B SLC37A4 SLC5A5 TP53 TSC2

Column: gkn1008_nar-01723-s-2008-File008.xls-TypeIII-Gene_name
Caption: [Supplementary Data]
Genes (12): BUD13 CHFR F8 GATA3 IGF2R MBD5 OTOP3 PKMYT1 SACK1E SPTA1 WFS1 ZNHIT2

Column: gkn1008_nar-01723-s-2008-File006.xls-TypeI--Gene_name
Caption: [Supplementary Data]
Genes (106): ABCA4 ABCB1 ACIN1 ACVR2A AHI1 AIRE AKNA AR ARFGEF3 ATP2A2 AVPR2 BCL11B BEST1 BTN3A1 CALCA CBLL2 CDK2 CDSN CELSR1 CIC CTNNB1 CUBN CYP3A4 DLX5 EFCAB3 ENTPD6 EVC F8 F9 FAM131C FANCE FANCG FBXO38 FGFR2 FOXA1 FOXE3 FRMD7 GALNS GGT1 GRINA GRM8 HCN4 HEXA HRC IL10RA INPP5J INSR KCNJ11 KDM6B KIF2B KRT40 KRT82 LBX2 LZTS1 MAPT MISP MPI MROH7 MSH6 MT-ND5 MYOC MYOT NFKBIA PAPSS1 PARP16 PDCD6IP PDE4B PER2 PHKA2 PI4K2B PITX3 PLA2G3 POLN PROC PTPRN2 RAF1 RDH5 REV3L RP1L1 RPGRIP1 RPS6KA3 RREB1 SETX SGSH SLC26A4 SLC2A10 SNTG2 SPAST SPRR1B SPTB SRRM4 SSTR3 TBC1D1 TBX19 TBX6 TEK TMC2 TNFRSF17 TNFSF14 TP53 TRMT2A VHL VPS13C ZDHHC14 ZGPAT ZNF615

Column: gkn1008_nar-01723-s-2008-File006.xls-TypeI-Gene_name
Caption: [Supplementary Data]
Genes (124): ABCA4 ABL1 ADARB2 AMH AR ARHGAP12 ARSA ATP7B AXIN1 B4GALNT3 BBS10 BRCA1 BTK C1orf116 CDKN2A CENPU CFP CFTR CHGA COL1A1 COL1A2 COL2A1 COL3A1 COL4A3 COL4A4 COL4A5 COL7A1 CPS1 CRB1 CSF2RB CTSG CUL2 DISP2 DNASE1L3 EDRF1 EPS8L3 F8 F9 FGFR1 FOXJ2 FOXL2 GABRA6 GAS2L3 GEN1 GGCX GLI2 GNAS GRHL1 GRK1 GTF2E1 GUCY2D GYS1 HBG2 HDX HEXA IER5 IFT54 IL1A INSR IRS2 ITGA2B ITM2C KAT2B KPRP LAMB3 LIG1 MAP3K6 MAP7D2 MATN3 MBIP MLH3 MRPL22 MT-CYB MYO7A MYORG NAGLU NKX2-5 NOBOX NOD2 NRTN PAH PAX6 PCNX4 PGR PLA2G3 PLD1 PMM2 PRODH PUS3 RAD51D RAF1 RAG1 RET RPL21 RUSC2 SCNN1G SERPINC1 SFTPD SIX5 SLC24A3 SLC37A2 SLC41A3 SLC7A7 SMARCAL1 SOD1 SSTR5 SUOX TACC2 TJP1 TMEM17 TNFRSF1B TNNI3 TP53 TRAF3IP3 TRIM36 TRIM7 TSC1 UMOD WBP1L WDR62 WRN ZC3H3 ZFR2 ZNF446

Column: gkn1008_nar-01723-s-2008-File006.xls-TypeII--Gene_name
Caption: [Supplementary Data]
Genes (83): ABCB11 ABCC8 ABCD1 ABO ADSL ATP7B BCL10 C1orf167 C6orf47 COL17A1 COL21A1 COL4A3 DGLUCY DHCR7 DUT EEF2K EPS8L3 F9 FAM114A1 FBN1 FMO2 FOXA1 FUT3 G6PC1 GBA1 GHR GNAS GTSE1 HK2 HTR3A IDUA IKBKG IL4R IRAK3 ITGA4 KIR2DL1 KRT10 KRT12 KRT14 KRT16 KRT17 KRT9 LMNA MECP2 MICAL2 MYOC NTAQ1 NUAK1 OPRM1 OR51A4 OTOF PADI4 PKD1 PKMYT1 POLG PPOX PPP1R12B PRAP1 RAG1 RASSF4 RAX2 RB1 RET RP1L1 RUNX2 SAXO6 SCNN1B SLC29A3 SLC39A14 SLC4A11 SPINK1 SPTY2D1 TGM1 TMPRSS4 TNFRSF25 TNK2 TNS4 TRAPPC1 TSC2 TYK2 VWCE ZNF446 ZNF77

Column: gkn1008_nar-01723-s-2008-File006.xls-TypeII-Gene_name
Caption: [Supplementary Data]
Genes (50): ABCA1 ACADVL ATP2B1 CACNA1C CCND2 CD40LG COCH DCX ECH1 FANCA FOXL2 GALNS GLA GRIK1 GRIK2 HBB HBD HGD HSD3B2 ITGA2B LDLR LILRB4 LZTS1 MLH1 MYCBPAP NOTCH3 NR3C2 NUTM1 OCA2 OFD1 PAX6 PNPLA1 PORCN PYY QDPR REV3L RFX5 ROBO3 SATL1 SCRN2 SEC31B SGCB SIX3 SLC37A4 SLC5A5 TBCCD1 TBX4 TNFRSF25 TP53 TSC2

Column: gkn1008_nar-01723-s-2008-File006.xls-TypeIII-Gene_name
Caption: [Supplementary Data]
Genes (20): BRCA2 BUD13 CHFR DISC1 F8 GATA3 HMBS IGF2R KDF1 MBD5 NPHP4 OTOP3 PKMYT1 RBM19 SACK1E SACK1F SPTA1 TBX6 WFS1 ZNHIT2
